Paper: PMC6072137
Source: Rummagene, which extracts columns of genes from supplementary tables. Genes are given as human symbols even where the study used another organism, and not in the table's order.

Column: mmr-18-02-1225.nxml--Method
Caption: **Table IV**  Top 20 genes per method for cardiomyocyte differentiationOkawaGATA4TBX20HAND1TBX5HAND2ESRRGCSDC2NKX2.5PROX1TCF21HEY2GATA6NR0B2EBF2ID4IRX3ETV1MEIS2TEAD2IRF6
Genes (21): ESRRG, NKX2-5, TCF21, TBX20, TBX5, HEY2, NR0B2, ETV1, HAND2, IRX3, EBF3, TEAD2, IRF6, MEIS2, HAND1, GATA6, EBF2, PROX1, DLL1, CSDC2, GATA4

Column: mmr-18-02-1225.nxml--Unnamed_2
Caption: **Table IV**  Top 20 genes per method for cardiomyocyte differentiationOkawaGATA4TBX20HAND1TBX5HAND2ESRRGCSDC2NKX2.5PROX1TCF21HEY2GATA6NR0B2EBF2ID4IRX3ETV1MEIS2TEAD2IRF6
Genes (20): NR0B2, ETV1, HEY2, PROX1, GATA4, IRF6, GATA6, CSDC2, TCF21, MEIS2, TBX20, IRX3, ESRRG, NKX2-5, HAND1, TBX5, EBF2, HAND2, EBF3, TEAD2

Column: mmr-18-02-1225.nxml--Unnamed_3
Caption: **Table IV**  Top 20 genes per method for cardiomyocyte differentiationOkawaGATA4TBX20HAND1TBX5HAND2ESRRGCSDC2NKX2.5PROX1TCF21HEY2GATA6NR0B2EBF2ID4IRX3ETV1MEIS2TEAD2IRF6
Genes (20): CSDC2, GATA6, HEY2, HAND1, ESRRG, EBF2, PROX1, NPAS2, GATA4, TCF21, MEIS2, TBX20, NKX2-5, TEAD2, TBX5, IRX4, EBF3, PPARA, TEAD1, HAND2

Column: mmr-18-02-1225.nxml--Unnamed_4
Caption: **Table IV**  Top 20 genes per method for cardiomyocyte differentiationOkawaGATA4TBX20HAND1TBX5HAND2ESRRGCSDC2NKX2.5PROX1TCF21HEY2GATA6NR0B2EBF2ID4IRX3ETV1MEIS2TEAD2IRF6
Genes (19): POU1F1, E2F8, HAND1, HAND2, HNF4G, FOXR2, ZFP42, SRY, ZNF705A, RFX6, ESX1, TFDP3, NR1H4, ZSCAN4, RFX8, ZNF20, CDX4, LIN28B, ZNF283

Column: mmr-18-02-1225.nxml--Unnamed_5
Caption: **Table IV**  Top 20 genes per method for cardiomyocyte differentiationOkawaGATA4TBX20HAND1TBX5HAND2ESRRGCSDC2NKX2.5PROX1TCF21HEY2GATA6NR0B2EBF2ID4IRX3ETV1MEIS2TEAD2IRF6
Genes (20): TBX5, ETV1, GATA6, HAND2, HAND1, NR0B2, TCF21, CSDC2, IRX3, ESRRG, MEIS2, IRF6, TBX20, ID4, EBF2, NKX2-5, HEY2, TEAD2, GATA4, PROX1
